Gene lists read by software from the paper's tables and supplementary files (Rummagene). Names were converted to human gene symbols, whatever the organism studied; row order is not kept.

Genes (1006): AAMP, ABCD4, ABCF1, ABCF2, ABHD17A, ABHD3, ABHD4, ACAA1, ACAA2, ACP1, ACSL3, ACTN4, ACTR10, ACTR8, ADAM15, ADGRE5, ADIPOR1, ADIPOR2, ADRM1, ADSS2, AGAP2, AGTPBP1, AK2, AKAP13, AKNA, ALG2, ALKBH2, ANKRD11, ANKRD13D, ANKS6, ANKZF1, ANXA5, ANXA6, AP1B1, AP1G1, AP1G2, AP3S2, AP4E1, AP4M1, APEX2, APLP2, APMAP, APTX, ARAP1, ARFGAP2, ARFRP1, ARHGEF1, ARHGEF2, ARHGEF3, ARID4B, ARL1, ARL6IP4, ARMC1, ARMCX5-GPRASP2, ARPC2, ARRDC1, ARRDC3, ASAP1, ASH2L, ASNS, ATAD2, ATF3, ATG16L1, ATG16L2, ATG4D, ATG9A, ATOSA, ATOSB, ATP13A1, ATP13A2, ATP6V0A1, ATP9B, ATR, ATXN1, ATXN2L, B4GALT3, B4GALT4, BANP, BAP1, BAZ1A, BAZ2A, BBX, BCAS3, BCLAF1, BCOR, BCORL1, BCR, BCS1L, BID, BIN1, BLNK, BLTP1, BLTP2, BLTP3A, BOD1L1, BORCS8-MEF2B, BRAT1, BRD3, BRD9, BRF1, BRPF1, BTBD1, BTBD9, BZW2, C14orf93, C16orf86, C1orf50, C2orf76, CADPS2, CAMK2G, CAPN10, CAPN12, CAPN7, CAPRIN2, CARD16, CARD9, CARM1, CASC3, CASP10, CASP8, CAST, CBX7, CBY1, CC2D1B, CCAR2, CCDC157, CCDC159, CCDC163, CCDC85C, CCDC90B, CCM2, CCND3, CCNDBP1, CCNL1, CCNL2, CCNQ, CCNT2, CD300A, CD46, CD55, CD79B, CDC16, CDC42, CDK10, CDK11B, CDK13, CDK14, CDK5RAP3, CEBPZOS, CELF1, CELF2, CENPT, CENPV, CEP170, CERS5, CFP, CHCHD7, CHD8, CHD9, CHMP7, CIAO1, CIITA, CIRBP, CLASP1, CLASRP, CLDND1, CLINT1, CLK1, CLK2, CLK4, CLN3, CLPTM1L, CNIH1, CNOT1, CNOT8, CNOT9, CNTROB, COA1, COASY, COBLL1, COPS7B, CORO1B, COX15, COX18, COX20, CREBZF, CREM, CRLS1, CSAD, CSE1L, CSNK1E, CTC1, CTU2, CUX1, CXXC1, CYBC1, CYP20A1, CYRIB, CYTH1, CYTH4, D2HGDH, DALRD3, DBF4, DCAF1, DCP1A, DCTN4, DDX18, DDX27, DDX39B, DDX41, DDX42, DDX47, DDX51, DDX59, DEF8, DENND1A, DENND1B, DENND4B, DENND5B, DGAT1, DGUOK, DHRS13, DHX32, DIABLO, DIP2A, DKC1, DLG1, DMPK, DMTF1, DNAAF5, DNAJC19, DNM2, DNPEP, DPH5, DPH7, DPP7, DPP9, DPY19L3, DRG1, DST, DTYMK, DUS3L, DUSP5, DUT, DYNC1LI1, DYRK1A, DZIP3, EAF1, EEIG1, EFCAB14, EGLN1, EGLN2, EIF2B4, EIF2B5, EIF3B, EIF3G, EIF3J, EIF4A2, EIF4E, EIF4E2, EIF4E3, EIF6, ELAC2, ELK1, ELK3, ELL2, ELMO2, ELMOD3, ELP6, EML2, EML3, ENTPD6, ENTR1, EOLA2, EPB41L2, ERBIN, ERLIN1, ESYT1, ESYT2, ETFA, ETV6, EZH2, FAAP100, FADS3, FAM120B, FAM133B, FAM193B, FAM20B, FAM3C, FAM53C, FAM76B, FANCE, FARP2, FASTK, FASTKD4, FBXO4, FBXO7, FBXW5, FCF1, FCHSD1, FDPS, FHOD1, FLAD1, FLNA, FLYWCH1, FMNL1, FNBP4, FNDC3A, FOXJ3, FOXK2, FOXN2, FOXP4, FUBP1, FUS, FYN, FYRD1, GAK, GART, GATAD2A, GBA2, GCN1, GET4, GFM1, GGA3, GGCX, GGNBP2, GIT2, GK5, GLCCI1, GLS, GMEB1, GNL2, GOLGA2, GOLGB1, GOLT1B, GORAB, GORASP1, GPBP1, GPBP1L1, GPN3, GPR155, GRINA, GSAP, GSKIP, GTPBP10, GUK1, HADH, HBP1, HCFC1, HDAC10, HDAC5, HDAC9, HDLBP, HECTD3, HELZ2, HEMK2, HERC1, HGS, HIPK1, HIRA, HIVEP3, HLA-C, HMG20B, HMGCS1, HMGN1, HMGXB3, HNRNPH3, HPS4, HRAS, HSF1, HSPA9, HUWE1, HYOU1, ID1, IDE, IDH3A, IDI1, IFI16, IFI44, IFRD2, IFT43, IGLL5, IKBKB, IKZF1, IKZF3, IL15RA, IL18BP, IL6ST, ILF3, INCENP, INO80C, INO80E, INPP5K, INPPL1, INTS13, INTS14, INTS3, IRF3, IRF5, IRF9, ISCA1, ISYNA1, IVNS1ABP, IZUMO4, KANK1, KANSL2, KANSL3, KCTD20, KDM2B, KDM4C, KHDC4, KIAA0319L, KLC1, KLC4, KLF2, KLHL2, KLHL24, KMT2A, KMT2D, KRIT1, KRTCAP2, LAMTOR5, LARP4, LIN7B, LMBR1L, LMF1, LRCH4, LSM14A, LSR, LSS, LTAP1, LTBP3, LTO1, LUC7L2, LY9, LZTFL1, M6PR, MACROH2A1, MAD1L1, MAEA, MAMDC4, MAN2A2, MAN2C1, MAP2K7, MAP3K8, MAPK3, MAPK7, MARCHF6, MARF1, MAST2, MASTL, MBD1, MBNL1, MBTPS1, MCM7, MECP2, MED12, MED15, MED30, MEF2A, MEF2C, MEN1, METTL17, METTL25B, MFF, MFSD1, MGA, MGAT1, MICAL1, MICALL1, MIDEAS, MIEF1, MIOS, MIS18BP1, MLH1, MLXIP, MON1B, MPHOSPH9, MPPE1, MRNIP, MRPL2, MRPL32, MRPL49, MRPS6, MRTFA, MTERF4, MTG1, MTHFD1L, MTMR1, MTOR, MVD, MXRA8, MYL12A, MYL6, MYO15B, MYO9B, NAA20, NABP1, NADK2, NAGK, NAP1L4, NAPRT, NARF, NARS1, NBN, NCF4, NCOA7, NCOR2, NDUFAF5, NDUFAF7, NDUFS2, NDUFS4, NECAB3, NEDD9, NEIL1, NEK4, NEK9, NELFCD, NFATC1, NGLY1, NHERF1, NIN, NIPBL, NKAP, NKTR, NLRC5, NME6, NOL10, NOSIP, NR2C1, NR2C2AP, NR4A1, NRBP2, NSUN5, NT5C3A, NUDT17, NUP133, NUP155, NUP188, NUP205, OAS1, OGFOD2, ORMDL1, OS9, OSBPL9, OSGEP, OXR1, P2RY10, P4HTM, PABIR2, PAN2, PANK4, PAOX, PARN, PARP4, PCID2, PCIF1, PCNX1, PCNX4, PCSK7, PDCD10, PDCD4, PDCL3, PDPK1, PELI1, PELP1, PER1, PEX19, PEX26, PFAS, PFDN5, PFKL, PGAP3, PGS1, PHF1, PHF11, PHF14, PHF20L1, PHKG2, PHTF1, PHYKPL, PI4KB, PIGG, PIGO, PIGX, PIK3IP1, PILRB, PIN4, PIP4K2C, PIP5K1A, PIP5K1C, PITRM1, PKD1, PLCD1, PLD3, PLEKHM1, PLSCR1, PMM2, PMS2, PNPLA6, POFUT2, POLA2, POLB, POLG, POLL, POLR1B, POLR1C, POLR1H, POLR2J3, POLR3H, PORCN, PPARA, PPARD, PPFIA1, PPHLN1, PPIL3, PPM1K, PPP1R12A, PPP1R12C, PPP1R13B, PPP1R16A, PPP1R35, PPP1R7, PPP2R2D, PPP2R3C, PPP2R5C, PPP3CC, PPP4R3A, PPRC1, PQBP1, PRDM2, PRKACA, PRKAG1, PRKAR1A, PRKCD, PRKDC, PRMT7, PROSER1, PRP4K, PRPF31, PRPF40A, PRR12, PRR14, PRRC2A, PRRC2B, PRRC2C, PRXL2C, PSEN2, PSMB9, PSMC1, PSMD1, PSMD12, PSMD13, PSMD14, PTCD3, PTK2B, PTMA, PTPN2, PTPN6, PTS, PUM1, PUM3, PYM1, RAB24, RAB28, RAB30, RAB35, RAB5IF, RAB6A, RAB8B, RABEP1, RABGAP1, RABGAP1L, RABGEF1, RAI1, RALGDS, RANBP3, RAP2C, RARA, RASA1, RASSF7, RBM10, RBM25, RBM39, RBM42, RBM5, RCHY1, RCOR3, RCSD1, REC8, RELT, REPIN1, RERE, RESF1, RETSAT, REX1BD, REXO1, RFC1, RFT1, RFX1, RGS12, RGS3, RHBDF2, RHOF, RIC1, RIOK1, RIPK1, RLIG1, RMP64, RNASEK, RNF111, RNF123, RNF14, RNF145, RNF34, RNF38, RNF41, RNH1, RPL18A, RPL21, RPL22L1, RPL7L1, RPL9, RPS15, RPS24, RPS7, RRAS, RREB1, RRP12, RSAD1, RSRC2, RUFY1, RUSC1, RUVBL1, RWDD1, SAP130, SAP30BP, SAP30L, SAR1A, SAT1, SAXO6, SBF1, SCAF11, SDCCAG8, SEC11A, SEC14L1, SEC24B, SEC24C, SEC61A1, SECISBP2, SERGEF, SFI1, SFMBT1, SH3TC1, SIK2, SIPA1, SIRAL2, SIRT5, SKIC2, SKP1, SLC12A4, SLC12A6, SLC17A5, SLC20A1, SLC23A2, SLC30A5, SLC33A1, SLC35A2, SLC35A3, SLC37A3, SLC45A4, SLC5A6, SLC66A2, SLC71A1, SLC71A2, SLC75A1, SLC7A6, SLC7A7, SLC9D1, SLMAP, SLTM, SMAD5, SMARCA2, SMARCB1, SMARCC2, SMARCD1, SMC4, SMG6, SMIM7, SNAP47, SNRPE, SNW1, SOAT1, SOD2, SON, SOS1, SP140, SP140L, SPAG5, SPCS2, SPINDOC, SPNS1, SPOP, SPOPL, SREK1IP1, SRP9, SRSF11, SRSF7, SS18, SSBP1, SSR2, ST3GAL5, ST6GAL1, STAT2, STAU1, STAU2, STING1, STK11IP, STK26, STK40, STRADA, STRN3, STRN4, SUGT1, SULT1A1, SUMO1, SUN2, SUPT20H, SWI5, SYNE1, SYNE2, SYTL1, TAF8, TAOK2, TAP1, TARDBP, TARS2, TARS3, TBC1D12, TBC1D14, TBC1D17, TBCEL, TBP, TCF12, TCF3, TCIRG1, TDP1, TEDC1, TENT2, TESK2, TEX10, TFPT, THADA, THAP7, THOC2, TIA1, TIAL1, TIMCC, TIMM17B, TINF2, TK2, TLE3, TLK2, TM2D3, TMBIM6, TMEM126B, TMEM131, TMEM141, TMEM161B, TMEM183A, TMEM259, TMEM263, TMEM268, TMEM39A, TMEM41B, TMEM69, TMEM87A, TMEM87B, TMEM91, TMEM9B, TMUB2, TMX2, TNFRSF14, TNIP1, TNIP2, TNK2, TNRC18, TNRC6A, TNRC6B, TONSL, TOP1, TOP1MT, TOP3B, TOP6BL, TOR1AIP1, TPRA1, TRADD, TRAPPC10, TRAPPC13, TRAPPC14, TRAPPC2L, TRAPPC4, TREX2, TRIM26, TRIM4, TRIM8, TRIP12, TRMO, TRMT2B, TRMT61B, TSEN15, TSPAN31, TSPAN4, TTC28, TTC3, TTC38, TTF1, TTLL3, TTLL5, TUBGCP6, TUT4, TWF1, TXLNA, TXNDC11, TXNDC17, TXNRD1, U2AF1L4, U2SURP, UAP1, UBE2J2, UBE2Q1, UBE2Q2, UBE3A, UBN1, UBP1, UBR5, UBXN11, UBXN4, UCKL1, UHRF2, ULK3, UNC45A, UNC50, UNC93B1, UNK, UNKL, UPF2, UPF3A, UPP1, URI1, USF1, USP10, USP4, USP53, UTP18, VDAC2, VPS13B, VPS52, VPS53, VPS9D1, WBP1, WDR24, WDR41, WDR55, WDR59, WDR70, WDR73, WDR83, WDR90, WDTC1, WIPF1, WRAP73, WTAP, XBP1, XPNPEP1, XPO1, XPO5, XPR1, YDJC, YIPF6, ZBED11, ZBP1, ZBTB38, ZC3H11A, ZC3H18, ZC3H7A, ZCCHC9, ZDHHC5, ZDHHC6, ZFAND2B, ZFAND6, ZFC3H1, ZFYVE19, ZFYVE9, ZGPAT, ZMYM4, ZMYND11, ZNF276, ZNF446, ZNF638, ZNF655, ZNF664, ZNG1B, ZNHIT3, ZSCAN25, ZXDC
Column: 41408_2022_759_MOESM9_ESM.xls-del13p-geneSYM
Caption: events were common to all MM subtypes (Fig. 1F, Supplementary Fig. 3, Supplementary Table **2**)  Supplementary Table 2

Genes (1007): AAMP, AARSD1, ABCC10, ABCD4, ABCF1, ABCF2, ABHD11, ABHD17A, ABHD2, ABHD4, ACAA1, ACBD5, ACP1, ACSL3, ACSS2, ACTN4, ADAM15, ADGRE5, ADIPOR1, ADIPOR2, ADRM1, ADSS2, AGAP2, AGTPBP1, AK2, AKAP13, AKAP9, AKNA, AKTIP, ALDH4A1, ALG2, AMPD2, ANKHD1, ANKRD11, ANKRD13D, ANKRD52, ANKZF1, ANXA5, ANXA6, AP1B1, AP1G2, AP3S1, AP3S2, AP4B1, AP4M1, AP5Z1, APLP2, ARAP1, ARFGAP2, ARFRP1, ARGLU1, ARHGAP17, ARHGEF1, ARHGEF11, ARHGEF3, ARID1B, ARID4B, ARL1, ARL6IP4, ARMC10, ARMC2, ARMC8, ARPC2, ARRDC1, ARRDC3, ASAP1, ASNS, ASPH, ATAD2, ATF3, ATG10, ATG16L1, ATG2A, ATG4D, ATG9A, ATOSA, ATP13A1, ATP13A2, ATP1A1, ATP2A3, ATP9B, ATR, ATXN1, ATXN2L, ATXN3, AURKA, B4GALT4, BACH2, BANP, BAP1, BAZ1A, BAZ2A, BBX, BCOR, BCR, BCS1L, BID, BIN1, BLNK, BLTP1, BLTP2, BMAL1, BMP8A, BMP8B, BOD1L1, BORCS8-MEF2B, BRAT1, BRD3, BRD8, BRF1, BRPF1, BTBD1, BTN2A2, BTN3A1, BTNL2, BZW2, C12orf43, C14orf93, C1orf50, C1orf54, C2orf76, C3orf18, C9orf85, CALCOCO2, CAMK2G, CAPN12, CAPN7, CAPRIN2, CARD16, CARD9, CARM1, CARS1, CARS2, CASP10, CASP8, CAST, CATSPER2, CBX7, CC2D1B, CCAR2, CCDC125, CCDC159, CCDC163, CCDC25, CCDC57, CCDC85C, CCM2, CCNB1IP1, CCND3, CCNDBP1, CCNL1, CCNL2, CCNYL1, CD300A, CD46, CD79B, CDC16, CDC40, CDC42, CDK14, CDK16, CDK5RAP1, CDK5RAP3, CELF2, CENPS-CORT, CENPT, CEP170, CEP192, CEP70, CFP, CHCHD7, CHD7, CHD8, CHMP7, CHUK, CIMIP2B, CIRBP, CLASP1, CLCN6, CLCNKA, CLDND1, CLIP1, CLK1, CLN3, CNIH1, CNOT1, CNOT8, CNTRL, CNTROB, COA1, COASY, COBLL1, COPS7B, COQ8B, COQ9, CORO1B, COX18, COX20, CREM, CRLS1, CSAD, CSNK1E, CSTF2, CTC1, CTU2, CUL5, CXXC1, CYBC1, CYP20A1, CYP2R1, CYTH4, DAG1, DALRD3, DCAF1, DCP1A, DCTN4, DCTN6, DCUN1D2, DDHD2, DDX47, DDX55, DDX59, DEDD, DEF8, DENND1B, DENND4B, DENND5B, DFFB, DGAT1, DGKA, DGUOK, DHRS13, DHX32, DHX34, DIABLO, DLG1, DNAAF5, DNAJC11, DNAJC19, DNHD1, DNM2, DNPEP, DPH5, DPH7, DPP4, DPP7, DPP9, DPY19L3, DTYMK, DUSP5, DUT, DYNC1LI1, DZIP3, EAF1, EEF1AKMT2, EEIG1, EFCAB14, EFR3A, EGLN1, EGLN2, EIF2B5, EIF3B, EIF3G, EIF4A2, EIF4E2, EIF6, ELAC2, ELL2, ELMO2, ELMOD3, ELOC, EML2, EML3, ENO2, ENTPD6, ENTPD7, EPB41L2, EPB41L3, ERBIN, ERLIN1, ESR1, ESYT1, ESYT2, ETFA, EXOC3, FADS3, FAIM, FAM120B, FAM193B, FAM219B, FAM221A, FAM53C, FAM76B, FANCG, FARP2, FASTK, FASTKD4, FBXO4, FBXO7, FBXW5, FCHSD1, FCSK, FDPS, FHOD1, FKBP14, FKRP, FLAD1, FLNA, FLYWCH1, FN3KRP, FNBP4, FNIP1, FOXK2, FOXN2, FRS2, FUBP1, FUS, GABRR2, GAK, GALNT7, GAPVD1, GART, GATAD2A, GBA2, GET4, GFM1, GGA3, GGCX, GIT2, GK5, GLI4, GLMP, GLS, GMEB1, GNE, GOLGA2, GOLGA3, GOLGB1, GOLT1B, GPBP1L1, GPN3, GRIN1, GRINA, GRK6, GSAP, GTF3C1, GTPBP1, GUK1, HAUS5, HAX1, HBP1, HCFC1, HDAC10, HDAC9, HDLBP, HECTD3, HELZ2, HERC1, HIRA, HIVEP3, HMG20B, HMGCS1, HMGN1, HMGXB3, HNRNPH3, HOMER3, HPS4, HRAS, HSCB, HSF1, HSPA9, HYOU1, ID1, IDE, IDH3A, IFI44, IFNGR2, IFRD2, IGFLR1, IGLL5, IKZF1, IKZF3, IL15RA, IL6ST, ILF3, INCENP, ING4, INO80C, INO80E, INPP5A, INPPL1, INTS13, INTS3, INTS6, INTS8, IRAK4, IRF5, IRF9, ISYNA1, ITIH4, IVNS1ABP, IZUMO1, IZUMO4, JMJD7-PLA2G4B, KANK1, KAT2B, KCTD13, KCTD18, KCTD20, KDM2A, KDM2B, KDM4C, KHDC4, KIAA0040, KIAA0319L, KIF20B, KIF21A, KIF9, KIFAP3, KIZ, KLC1, KLC4, KLF2, KLHL12, KLHL2, KLHL24, KLHL25, KMT2A, KRIT1, KTN1, KYAT3, LAMP2, LARP4, LIG3, LIN52, LMBR1L, LMF1, LRCH4, LSM14A, LSR, LSS, LTAP1, LTO1, LUC7L2, LUC7L3, LY9, LYPLAL1, MACROH2A1, MAD1L1, MAEA, MAGOH, MALT1, MAN2A2, MAN2C1, MAP1LC3A, MAP2K7, MAP3K8, MAPK7, MAST2, MASTL, MBD2, MBNL1, MBTPS1, MCM7, MCM8, MECOM, MECP2, MED15, MED16, MED30, MEF2A, MEF2C, METTL17, METTL25B, MFF, MFSD1, MGA, MGAT1, MICAL1, MICALL1, MIOS, MLH1, MLXIP, MMS19, MNMIP1, MON1B, MORF4L2, MPHOSPH9, MPPE1, MPZL1, MRNIP, MRPL32, MRPL49, MRTFA, MTERF4, MTG1, MTHFD1L, MTIF3, MTMR1, MTMR14, MTOR, MVD, MYL12A, MYO15B, MYO18A, MYO1F, MYO5A, MYO9B, NAA15, NAA20, NAA25, NADK2, NADSYN1, NAGK, NAPRT, NARF, NARS1, NAXD, NCF4, NCOA7, NCOR2, NDOR1, NDUFS2, NDUFS4, NECAB3, NEIL1, NEK9, NELFCD, NEO1, NFAT5, NFATC1, NGLY1, NHERF1, NIN, NIPBL, NKAP, NKTR, NLE1, NLK, NLRP1, NME6, NOC4L, NOL6, NOMO2, NOP16, NOSIP, NPHP3, NQO2, NR2C1, NR2C2AP, NR4A1, NRBP2, NT5C3A, NUDT17, NUDT8, NUP133, NUP205, NXPE3, OGDH, OGFOD2, ORMDL1, OS9, OSBPL9, OSGEP, P2RY10, P4HTM, PAN2, PANK4, PAOX, PAQR6, PARN, PARP2, PARP4, PCGF3, PCID2, PCIF1, PCNX1, PCSK7, PDCD10, PDCD4, PDCL3, PDE4DIP, PELI1, PER1, PEX19, PEX26, PFAS, PFDN5, PFKM, PGAP3, PGPEP1, PHF1, PHF11, PHF14, PHF20L1, PHF21A, PHYKPL, PIGG, PIGO, PIGX, PIN4, PIP4K2C, PIP5K1A, PIP5K1C, PLAAT4, PLAGL1, PLCB3, PLCD1, PLCG1, PLD3, PMM2, PMS2, POC5, POFUT1, POFUT2, POLB, POLG, POLL, POLR1H, POLR3H, PORCN, PPARD, PPFIA1, PPID, PPIL3, PPM1A, PPM1K, PPP1R12A, PPP1R12C, PPP1R16A, PPP1R35, PPP1R7, PPP2R2D, PPP2R5C, PPP3CC, PPP4R1, PPP4R3A, PPRC1, PQBP1, PRDM2, PRIMPOL, PRKACA, PRKAG1, PRKAR1A, PRKCD, PRMT2, PRMT7, PRP4K, PRPF3, PRPF31, PRPF40A, PRR14, PRRC2A, PRRC2B, PSEN1, PSEN2, PSMD12, PSMD13, PSMD14, PSME2, PTAR1, PTBP3, PTCD3, PTK2B, PTMA, PTP4A2, PTPN2, PTPN4, PTPN6, PTS, PUM1, PYM1, QSOX2, RAB24, RAB30, RAB5IF, RAB6A, RABEP1, RABGAP1, RABGAP1L, RABGEF1, RABGGTB, RAI1, RALGDS, RANBP3, RANGAP1, RAP1B, RASSF7, RBM10, RBM25, RBM33, RBM34, RBM39, RCOR3, RCSD1, REC8, REPIN1, RERE, RESF1, RETSAT, REX1BD, REXO2, RFC1, RFT1, RGS3, RHEBL1, RHOF, RHOT2, RIC1, RIOK1, RIPK1, RMDN1, RNF103, RNF111, RNF123, RNF14, RNF145, RNF185, RNF38, RNH1, RPA2, RPL18A, RPL21, RPS15, RPS24, RPS6KA1, RPS7, RREB1, RRP12, RSAD1, RSRC2, RUFY1, RUSC1, RUVBL1, RWDD1, S100A13, SAP130, SAP30BP, SAR1A, SAT1, SAXO6, SBF1, SBNO1, SCAF11, SCG5, SDCCAG8, SEC11A, SEC14L1, SEC61A1, SELENOI, SFI1, SFMBT1, SGSM2, SH3TC1, SIN3A, SIPA1, SIRAL2, SIRT5, SLAMF1, SLAMF7, SLC12A4, SLC20A1, SLC23A2, SLC25A26, SLC26A6, SLC2A11, SLC35A3, SLC35G1, SLC37A3, SLC39A9, SLC43A2, SLC45A4, SLC5A6, SLC66A2, SLC71A1, SLC71A2, SLC75A1, SLC7A6, SLC7A7, SLC9D1, SLMAP, SLTM, SMAD5, SMAP1, SMARCA2, SMARCC2, SMARCD1, SMC3, SMIM7, SMUG1, SNRPE, SNW1, SNX15, SNX20, SOAT1, SOD2, SON, SPINDOC, SPNS1, SPOP, SPOPL, SREK1IP1, SRSF11, SRSF4, SRSF7, SS18, SSBP1, SSH1, SSR1, ST6GAL1, STAT2, STAU1, STAU2, STIM1, STING1, STK11IP, STK26, STK40, STRN3, STX2, SUGT1, SULT1A1, SUN1, SUN2, SYNE1, SYNE2, SYNJ2, SYTL1, SYTL2, TAF2, TAOK2, TAP1, TARDBP, TARS2, TARS3, TBC1D12, TBC1D14, TBCEL, TCF12, TCF7L2, TCP11L2, TDG, TDP1, TDRD3, TEDC1, TESK2, TET3, TEX10, TFDP2, TFPT, TGDS, THAP7, THBS4, TIA1, TINF2, TK2, TLK2, TM2D3, TMBIM4, TMEM126B, TMEM131, TMEM161B, TMEM259, TMEM263, TMEM39A, TMEM44, TMEM50B, TMEM62, TMEM69, TMEM87B, TMEM91, TMEM9B, TMUB2, TNFRSF14, TNIP1, TNIP2, TNK2, TNRC18, TNRC6A, TONSL, TOP1, TOP1MT, TOP3A, TOP3B, TOR1AIP1, TPRA1, TRA2A, TRADD, TRAPPC10, TRAPPC13, TRAPPC2L, TRAPPC4, TRIM16, TRIM26, TRIM4, TRIM74, TRIM8, TRIP12, TRMT2B, TRMT61B, TSEN15, TSG101, TSPAN31, TTC3, TTC38, TTF1, TTI1, TTLL3, TUBGCP6, TUT4, TWF1, TYMP, U2AF1L4, U2SURP, UAP1, UBE2Q1, UBE3A, UBE3B, UBN1, UBP1, UBR5, UBXN11, UBXN4, UCHL5, UCKL1, UGGT1, UHRF2, ULK3, UNC45A, UNC50, UNK, UNKL, UPF2, UPF3A, UPP1, URGCP, URI1, USF1, USHBP1, USP4, USP53, USP8, USPL1, UTP18, VAMP1, VARS2, VDAC2, VPS13B, VPS13D, VPS33B, VPS35L, VPS51, VPS52, VPS53, WBP1, WDR11, WDR24, WDR41, WDR55, WDR59, WDR70, WDR73, WDR83, WDR90, WDTC1, WIPF1, WIPI2, WNK1, WRAP73, WTAP, XBP1, XPNPEP1, XPNPEP3, YAF2, YDJC, YIPF6, YJU2B, YPEL5, ZBED11, ZBP1, ZBTB38, ZBTB43, ZC3H11A, ZC3H18, ZCCHC9, ZDHHC13, ZEB1, ZFAND2B, ZFAND6, ZFYVE19, ZGPAT, ZMIZ2, ZMYND11, ZNF18, ZNF276, ZNF410, ZNF446, ZNF559, ZNF561, ZNF655, ZNF664, ZNF75A, ZNG1B, ZNHIT3, ZSCAN25, ZSWIM4, ZW10
Column: 41408_2022_759_MOESM9_ESM.xls-del14q-geneSYM
Caption: events were common to all MM subtypes (Fig. 1F, Supplementary Fig. 3, Supplementary Table **2**)  Supplementary Table 2

Genes (982): AAMP, AARSD1, ABCB8, ABCC10, ABCD3, ABCF1, ABHD11, ABHD17A, ABHD4, ACAA1, ACOT8, ACP1, ACSL3, ACTN4, ADA, ADAM15, ADAMTSL4, ADIPOR2, AGAP2, AGTPBP1, AHCTF1, AKAP13, AKNA, AKT1, ALDH3B1, ALKBH6, AMACR, AMPD2, ANAPC11, ANAPC16, ANAPC5, ANKHD1, ANKRD11, ANKRD13D, ANKS3, ANKZF1, AP1G2, AP1S2, AP3S2, APBB3, APC2, APEX2, APLP2, APMAP, APP, ARAP1, ARFGAP2, ARHGAP15, ARHGAP33, ARHGEF1, ARHGEF9, ARID4B, ARL1, ARL6IP4, ARMC8, ARMCX5, ARMCX5-GPRASP2, ARPC2, ARRDC1, ARRDC3, ASAP1, ASNS, ATAD2, ATAD3B, ATAT1, ATF3, ATG16L1, ATG16L2, ATG4D, ATG9A, ATOSA, ATP11B, ATP13A1, ATP13A2, ATP1A1, ATP2A3, ATP6V0A1, ATR, ATRIP, ATXN2L, B4GALT3, B4GALT4, BAIAP2, BAP1, BAZ1A, BAZ2A, BAZ2B, BBX, BCLAF1, BCOR, BCS1L, BLNK, BLTP1, BLTP2, BMAL1, BOD1L1, BPTF, BRAP, BRAT1, BRD8, BRF1, BRPF1, BTAF1, BTBD1, C2orf76, C3orf18, CABIN1, CAD, CADM1, CADPS2, CALCOCO1, CALCOCO2, CAMK1, CAPN10, CAPRIN2, CARD8, CARD9, CARM1, CARS1, CARS2, CASP8, CAST, CBX7, CC2D1B, CCAR2, CCDC28B, CCDC90B, CCDC93, CCM2, CCND3, CCNDBP1, CCNL1, CCNL2, CCNQ, CCNT2, CCNYL1, CD300A, CD44, CD46, CD79B, CD86, CDC16, CDK10, CDK13, CDK14, CDK4, CENPT, CEP135, CEP170, CEP192, CEP63, CEP85, CERS4, CERS5, CES2, CFAP410, CFP, CHCHD7, CHD8, CHID1, CHMP7, CIRBP, CKLF, CLASRP, CLDND1, CLK2, CLK4, CLMN, CLN3, CLPTM1L, CNIH1, CNOT4, CNTRL, CNTROB, COA1, COASY, COBLL1, COPS7B, CORO1B, COX18, COX20, CPEB4, CPNE2, CPOX, CREBZF, CREM, CRLS1, CSAD, CTC1, CTIF, CTSB, CTU2, CWF19L1, CXXC1, CYB5R1, CYBC1, CYP20A1, CYP27B1, CYRIB, CYTH4, D2HGDH, DALRD3, DBF4, DCAF11, DCAF6, DCP1A, DCTN4, DCTN6, DDB2, DDHD1, DDX39B, DDX46, DDX47, DEF8, DENND4B, DENND5B, DEPDC5, DERL3, DEXI, DGKA, DGUOK, DHPS, DHRS13, DIABLO, DKC1, DLAT, DMPK, DNAJC11, DNM2, DNPEP, DPH5, DPH7, DPP9, DPY19L3, DST, DUS1L, DUS3L, DUSP5, DUT, DYNC1LI1, DYRK1A, DZIP3, EAF1, EDF1, EEIG1, EFCAB14, EFHC1, EGLN1, EGLN2, EIF2B5, EIF3B, EIF3G, EIF3J, EIF4E2, EIF5B, EIF6, ELAC1, ELAC2, ELK1, ELL2, ELMO2, ELMOD3, ELP2, EML2, EML3, ENO2, ENOSF1, EOGT, ERBIN, ERI2, ESR1, ESYT1, ESYT2, EXOSC8, EXOSC9, FAAP100, FADS3, FAHD2A, FAM120B, FAM193B, FAM219B, FAM221A, FAM234A, FAM53C, FAM76B, FARP2, FASTK, FBF1, FBXL12, FBXO4, FBXO7, FBXW5, FCHSD1, FCRL2, FDPS, FHOD1, FLYWCH1, FMNL1, FN3KRP, FNBP4, FOXJ3, FOXK2, FOXN2, FOXN3, FUOM, FUS, FUZ, FYN, FYRD1, GABPB1, GAK, GAPVD1, GARRE1, GATAD2A, GBA2, GET4, GFM1, GGA2, GGCX, GGT1, GIGYF2, GIT2, GLCCI1, GLMP, GLS, GMEB1, GNL2, GNLY, GOLGA2, GORASP1, GPBP1L1, GPN3, GPR155, GRINA, GSAP, GTPBP1, GUK1, HAX1, HBP1, HBS1L, HCFC1, HDAC10, HDDC3, HDHD5, HDLBP, HECTD3, HERC1, HERC3, HGS, HIPK1, HIRA, HIVEP3, HMGCS1, HMGXB3, HNRNPH3, HRAS, HSF1, HSF4, HSPA9, HSPBAP1, HUWE1, ICAM2, ID1, IDH3A, IDH3G, IFI35, IFI44, IFRD2, IGFLR1, IGLL5, IKZF1, IKZF3, IL15, IL15RA, IL18BP, ILF3, INCENP, INO80C, INO80E, INPP5A, INPP5K, INPPL1, INSIG2, INTS13, INTS6, INTS6L, IPO4, IRF3, IRF9, ITGA6, IZUMO4, JAK3, KANK1, KCTD20, KDM2A, KDM2B, KHDC4, KIAA0319L, KLHL2, KLHL24, KMT2A, KMT2C, KMT5B, KRIT1, L3MBTL2, L3MBTL3, LAMP2, LANCL1, LAT2, LETM2, LIN7B, LMBR1L, LPCAT4, LRCH4, LRTOMT, LSM14A, LSR, LSS, LTAP1, LTBP3, LTO1, LUC7L2, LY9, LZTFL1, M6PR, MACROH2A1, MAD1L1, MADD, MAGOH, MAN2A2, MAN2C1, MANBA, MANBAL, MAP1LC3A, MAP2K7, MAP3K13, MAP3K4, MAP3K8, MAP4K3, MAP4K4, MAPK3, MAPKAPK5, MARF1, MASTL, MBNL1, MCM7, MCRIP2, MECP2, MECR, MED12, MED15, MEF2C, MEN1, METTL25B, METTL26, MFF, MFSD1, MGAT1, MGRN1, MICAL1, MICALL1, MIDEAS, MIEF1, MINK1, MIOS, MLH1, MLX, MMS19, MON1B, MPPE1, MPV17, MRPL32, MRPL49, MRPS6, MS4A7, MSTO1, MTERF4, MTG1, MTHFD1L, MTMR14, MTMR3, MTMR4, MTO1, MVD, MXRA8, MYO15B, MYO9B, NAA40, NABP1, NAGK, NAPRT, NARF, NARS1, NCF4, NCOA6, NCOR2, NDUFAF5, NDUFS2, NDUFS5, NECAB3, NEDD9, NEK4, NEK9, NEURL4, NFS1, NGLY1, NHERF1, NID2, NIN, NIPA2, NKTR, NLRC5, NME3, NME6, NMRK1, NOC4L, NOL10, NPEPPS, NPRL2, NR1H2, NR2C1, NR4A1, NRM, NSDHL, NSUN2, NSUN5, NT5C, NT5C3A, NUMB, NUP205, NXPE3, OAS1, OASL, OCEL1, OFD1, OGDH, OGFOD2, ORMDL1, OS9, OSBPL9, OSCAR, OSGEP, OXSR1, P2RX5, P4HTM, PABIR2, PAN2, PAQR3, PARN, PARP8, PCBP2, PCGF3, PCID2, PCK2, PCM1, PCNX1, PCSK7, PDCD4, PDZD11, PELI3, PELP1, PER1, PEX1, PEX19, PEX26, PFAS, PFDN5, PFKL, PFKM, PGAP2, PGAP3, PGS1, PHF1, PHF11, PHF20L1, PHF21A, PHKG2, PHYKPL, PI4KB, PIGA, PIGG, PIGH, PIGX, PIK3IP1, PIN4, PIP4K2C, PIP5K1C, PITRM1, PKD1, PLCG1, PLD3, PMF1, PMM2, PNPLA6, POFUT2, POGLUT1, POLB, POLG, POLL, POLR1C, POLR3H, PORCN, PPARA, PPARD, PPCDC, PPFIA1, PPFIBP2, PPIL2, PPIL3, PPM1A, PPM1K, PPP1R12A, PPP1R12C, PPP1R13B, PPP1R16A, PPP1R35, PPP1R3E, PPP1R7, PPP2R5C, PPP3CC, PPP4R3A, PPP6R3, PQBP1, PRDM2, PRDM4, PRKAG1, PRKAG2, PRKAR1A, PRKCD, PRMT5, PRMT7, PROSER1, PRP4K, PRPF31, PRPF40A, PRPS2, PRRC2A, PRRC2B, PRUNE1, PSD4, PSEN2, PSMD1, PSMD12, PSMD13, PSMD14, PTCH1, PTK2B, PTMA, PTPN2, PTPN6, PTS, PYM1, QKI, R3HDM1, RAB11FIP1, RAB24, RAB30, RAB35, RAB3IP, RAB5IF, RAB6A, RABEP1, RABGAP1, RABGEF1, RABGGTB, RALGDS, RANBP3, RAP1B, RAPGEF1, RAPGEF3, RASA2, RASSF7, RBBP7, RBIS, RBM10, RBM23, RBM25, RBM39, RBM5, RCN1, RCOR3, RCSD1, REC8, RECQL4, REPIN1, RESF1, RETSAT, REV1, REX1BD, RFC1, RFX1, RHOH, RIOK3, RIPK1, RIPOR2, RLIG1, RMP64, RNASEK, RNF123, RNF14, RNF145, RNF38, RNF41, RNH1, RPAIN, RPL15, RPL18A, RPL22L1, RPL7L1, RPN2, RPP14, RPS15, RPS24, RPS5, RPS6KL1, RPS7, RPTOR, RSRC2, RTF2, RWDD1, S100A13, SACM1L, SAP30BP, SAP30L, SAR1A, SAT1, SAXO6, SBF1, SCAF11, SCAI, SCAMP5, SCAP, SCLY, SCMH1, SCYL1, SDCCAG8, SEC11A, SECISBP2, SENP5, SENP7, SEPTIN8, SERPINB8, SFI1, SFMBT1, SGSM2, SIN3A, SIPA1L1, SIRT5, SKAP1, SKIC2, SLAMF1, SLC12A4, SLC20A1, SLC25A16, SLC25A19, SLC25A45, SLC2A6, SLC30A5, SLC33A1, SLC35A2, SLC37A4, SLC38A2, SLC45A4, SLC5A6, SLC66A1, SLC66A2, SLC71A1, SLC75A1, SLFN11, SLTM, SMARCA2, SMARCB1, SMARCC2, SMARCD1, SMARCD3, SMC4, SMCHD1, SMIM7, SMURF2, SNAP23, SNRPE, SNW1, SNX11, SNX29, SNX30, SOD2, SON, SPAG4, SPG11, SPIN1, SPNS1, SPOP, SPOPL, SRC, SRP9, SRRT, SRSF11, SRSF4, SRSF7, SSBP1, SSBP4, SSH1, SSR2, ST3GAL5, ST6GAL1, STAMBPL1, STAT2, STAU1, STIMATE-MUSTN1, STK40, STRADA, SUB1, SUCO, SUGP2, SUMO1, SUN1, SUN2, SUPT20H, SYTL1, TAB3, TAF1D, TAP1, TASOR, TBC1D17, TBCEL, TBL1XR1, TCF3, TEDC1, TENT2, TESK2, TEX10, TFPT, THOC2, THUMPD1, TIA1, TIAL1, TIMCC, TIMMDC1, TINF2, TLE1, TM2D1, TM2D3, TMC6, TMCC1, TMEM106C, TMEM126B, TMEM131, TMEM161B, TMEM175, TMEM183A, TMEM214, TMEM218, TMEM25, TMEM259, TMEM263, TMEM39A, TMEM41B, TMEM69, TMEM87B, TMEM91, TMEM9B, TMUB2, TMX2, TNFRSF14, TNFSF10, TNIP1, TNIP2, TNRC6A, TOGARAM1, TOP1, TOP1MT, TOP3B, TOR1AIP1, TPCN2, TRADD, TRAF5, TRAPPC10, TRAPPC14, TRAPPC4, TRIM21, TRIM26, TRIM4, TRIM68, TRIM8, TRMT2B, TRMT61B, TRPT1, TSEN15, TSPAN31, TSPAN4, TSPOAP1, TTC21B, TTC3, TTLL3, TWF1, TXNRD1, TXNRD2, U2AF1L4, U2SURP, UBAP2, UBC, UBE2J2, UBE2Q1, UBN1, UBP1, UBR5, UBXN11, UBXN4, UCKL1, UHRF2, ULK3, UNC93B1, UNK, UPF3A, UPP1, UQCC6, UROS, USF1, USP28, USP32, USP39, USP42, USP48, VDAC2, VEZT, VPS33B, VPS37B, VPS52, WBP1, WDR24, WDR25, WDR41, WDR55, WDR59, WDR62, WDR73, WDR83, WDTC1, WIPF1, WIPI2, WRAP73, WSB1, WTAP, XBP1, XPNPEP1, XPO1, XRRA1, YAF2, YDJC, YME1L1, YPEL5, YY1AP1, ZBED3, ZBP1, ZC3H11A, ZC3H18, ZCCHC17, ZCCHC8, ZCCHC9, ZCRB1, ZDHHC5, ZFAND2B, ZFAND6, ZFC3H1, ZGPAT, ZMIZ2, ZMYM6, ZMYND11, ZMYND8, ZNF106, ZNF154, ZNF276, ZNF446, ZNF653, ZNF655, ZNF664, ZNF7, ZNF821, ZNF90, ZNHIT3, ZSCAN25, ZXDC
Column: 41408_2022_759_MOESM9_ESM.xls-del17p-geneSYM
Caption: events were common to all MM subtypes (Fig. 1F, Supplementary Fig. 3, Supplementary Table **2**)  Supplementary Table 2

Paper: PMC9763261 (part 2 of 4)
